Paper: PMC9986263
Source: Rummagene, which extracts columns of genes from supplementary tables. Genes are given as human symbols even where the study used another organism, and not in the table's order.

Column: DataSheet1.docx-3-GeneCards
Caption: Click here for additional data file
Genes (899): LIPH, KMT2A, KRT37, NRL, VCAN, FOXG1, KANK2, FASLG, SCN1A, CTSC, GLI2, PIK3CA, SLC33A1, CTC1, NTNG1, DIAPH3, SLC12A2, POLR1D, KRT75, PSMB8, MKRN3, SDHA, ITGB4, NHP2, ST14, CNGA3, EBP, ALOXE3, PSORS1C1, NOTCH1, KISS1R, RECQL4, PDGFRB, FLG, KRT82, MTX2, SNRPE, NOG, BBS4, IGF2R, TARS1, NSD1, PNPLA1, COL4A5, HARS1, TCOF1, TNFSF11, DNMT3B, CEACAM16, CLDN14, OSBPL2, GALC, GHRL, HLA-DQB1, PEX1, SHBG, PNPT1, NMNAT1, BMPR1A, EDA2R, YAP1, ALX4, FRAS1, DCDC2, TRPV3, RPGRIP1, FOXN1, SPRY4, FLVCR1, ERCC6, RIMS1, COL1A1, LMX1B, CCDC107, HOXB1, MFSD8, SMPD1, TWIST1, HPS3, AIFM1, MT-ND1, UBE3A, CLPP, NSUN2, CACNA1A, WNT10B, INSR, TOPORS, MAP2K1, CASR, NOTCH3, CYP19A1, HPS5, RAF1, COL2A1, TULP1, ATOH1, SNRPN, TREM2, HDAC8, ELN, GAN, ZPR1, USH1C, NGF, ZMPSTE24, GBA1, FOS, RPL21, CYP17A1, PROM1, KRT86, IFT172, GGPS1, NFKBIA, AIPL1, MYO15A, CRP, IFT140, SF3B4, PLEC, PRPS1, CHN1, SDHD, PCDH15, DNAJC30, PEX6, MITF, ACTG1, KRT84, HLA-A, RAB27A, KRT35, TCHH, MYH9, SMARCB1, MPZ, CD34, TREX1, PMP22, CDC14A, PLS1, BRCA1, TJP2, MPZL2, COCH, ALB, STK11, FOXC1, PALB2, LORICRIN, LPAR6, BAP1, ESPN, NR0B1, GPSM2, SHOC2, SMC1A, NEFL, DLX3, CEP250, RBM28, TPO, HLA-DQA1, ABHD12, SPTLC2, KCNJ10, RIPOR2, FA2H, SDHB, STAT4, HRAS, RPE65, GSTM1, SLC24A4, TSC2, EGF, DSC2, SLITRK6, NF2, CRYM, CBS, ANOS1, CCDC141, MYO3A, NECTIN4, ARID2, ACTB, P2RX2, GSDME, PRPF3, SMARCC2, CTLA4, FGFR3, BANF1, GATA4, SRY, ITGB1, DLX5, IGF1, CDHR1, VEGFA, RET, GJB3, POU3F4, CLCNKA, GTF2E2, MSH2, IMPG2, KRT17, DIAPH1, EDN3, SURF1, NOS3, KRT15, MT-ND6, KISS1, SOX9, CARS1, RPS19, KCNQ1, GNAS, HLA-DRB1, PANK2, CD4, CHD7, ADA2, MT-ND5, AR, KRT34, MTOR, KRT73, PADI3, RAI1, FLNA, CP, CDH3, SOX18, MDM2, HFE, IFT43, NR2E3, MYO5A, KRT83, SLC26A5, MAPK1, GLI1, KRT1, FGF3, FGF5, AFG3L2, GREB1L, KCNQ4, SMO, PNPLA6, USH2A, IFNG, KRT81, CCDC50, VDR, WFS1, KLHL7, SCO2, FIG4, STRC, ABCC8, WRAP53, MAFB, CDKN1B, GRHL2, TINF2, AGK, EFNB1, PIK3R1, ADGRV1, IRF4, SOX2, COL4A6, NOP10, MED12, TGM1, NARS2, PTPN22, CEP290, FEZF1, IGF1R, KRT33B, TGFB2, CTNND1, DNMT1, PKP1, DTNBP1, IFT122, TRNT1, UBR1, GJB1, TYMS, CD36, ITGB6, ATP7A, AFG2B, CAV1, BBS1, CCDC47, CREBBP, OTOGL, POMC, PAX3, CDKN2A, AHI1, HS6ST1, HPS4, IDS, TRRAP, LSS, EXOSC2, SEMA4A, KLHL24, ERCC4, ESRRB, APC, EPS8L2, SMPX, DSG1, KRAS, RUNX1, RYR2, WDR35, BCS1L, ITGA6, IL2RA, PPIP5K2, PRPH2, TMC1, KARS1, FHIT, RANBP2, AFG2A, DNAJC6, MARS1, BTD, WRN, DNAH8, MT-ATP6, ADCY1, KRT31, TNC, PTPRQ, WDR11, SREBF1, ZNF469, PPARG, ABCC1, EPG5, IARS2, LIG4, TCF7L2, EIF2AK3, POLR2F, KRTAP8-1, TRPS1, CABP2, CLIC5, GRAP, OFD1, GRXCR1, IKZF1, PTEN, TGM3, CDSN, RB1, BEST1, DKC1, POGZ, ZDHHC24, PISD, NDUFS4, IL1B, CRB1, EXT1, ENPP1, CDH11, CDK4, PJVK, TNF, RPGR, JUP, FGF10, WNT5A, TMCO1, TP53, IL2, KIT, MMP2, BCL2, CLDN1, ALPL, NLRP3, CRYAA, SPNS2, GNRH1, DMXL2, S100A3, FLRT3, SIX1, CTCF, KREMEN1, ZBTB20, ANXA5, ARSA, WBP2, MPLKIP, SCN5A, ASIC5, PTPN11, ATRIP, ATP1A3, MARVELD2, GATAD1, FLCN, IL6, GATA1, KRT16, SLC52A2, KRT10, BBS10, TYRP1, BDP1, FSCN2, TMC2, IL10, FGF7, WWOX, SMC3, CLRN2, CAT, BRAF, COL11A2, ARSG, TRPV4, LZTR1, GUCY2D, NR5A1, GATA3, GUCA1A, APP, RTEL1, RDX, DSC1, FOXE1, HGF, PPP1CB, RRM2B, KRT25, FGF8, PERP, OTOG, HEPHL1, GDAP1, BMP4, CASP3, ARID1B, MIA3, MT-ND4, TSC1, PAH, TCF4, SNRNP200, WDR72, ERCC5, ELMOD3, SETBP1, ODC1, SDHC, AP3D1, BRF1, ESR1, YY1, IRF6, SPTLC1, MT-CO3, TGFBR2, RLBP1, STN1, SLC45A2, SQSTM1, INS, NECTIN1, ARL3, PEX5, BMP2, BLM, CCND1, NEU1, WDR19, ABCA4, NOTCH2, MSH6, ALDH18A1, SPINK5, MLPH, LMNB2, CLRN1, MUTYH, NR3C1, ARID1A, TYMP, SMAD4, AKT1, TPP1, HOMER2, TNFRSF11A, LRTOMT, SLC24A5, PRPF8, SPP1, C9orf72, KIF11, VPS13B, EP300, OPA1, SNAI2, MYC, ATRX, GRN, AARS1, RIPK4, MAP3K7, STAT3, TPRN, MSX1, ROR1, KAT6B, KRT14, EPRS1, DPF2, BMP6, CDH23, KRT6A, MKS1, TWNK, BRIP1, LMNA, DKK1, LEP, EPS8, TRIOBP, PTCH1, CLCNKB, JAK2, RAB33A, TP63, CRX, SYP, NPC1, SERPINB6, HARS2, IGF2, DSG2, EYA4, EDNRA, TIMM8A, TERT, RNF113A, FREM2, MMP1, COL3A1, ADIPOQ, OTOA, GIPC3, BDNF, TMEM43, TWIST2, BBS2, DCAF17, TARDBP, NRAS, CACNA1F, CLN6, SOST, APCDD1, CCBE1, DSG3, RDH12, OTOF, MECP2, OCA2, TNFRSF11B, KCNE1, BRCA2, ATXN2, SGSH, USH1G, HERC2, BAX, SHH, TACR3, BLOC1S5, KCNJ11, MYO7A, COL1A2, PBX1, SOD1, FKRP, HLA-DRA, SOX10, SPRED1, ILDR1, RBBP8, USP53, TGFB1, PRL, TIMP3, H2AC18, REST, LEF1, DNMT3A, COL11A1, RAC1, IL17A, SOS2, FKBP14, AMMECR1, MYO6, SRD5A2, SLITRK1, CIB2, PEX13, KRT72, GRXCR2, LIPC, EDNRB, RAD21, AP1S1, PAX6, IKBKG, ABCC9, KCNMA1, TGFB3, TRMU, C19orf12, ESR2, PLA2G6, KRT6B, CD164, KRT27, PARN, LAMB3, MC1R, FMR1, PDE6B, PROKR2, TBC1D24, F2, EZH2, SLC44A4, HRURF, TPCN2, RHO, TSPEAR, AIRE, ABCA12, CYLD, PRKN, SYNE4, EDA, COL17A1, FGFR2, KRTAP13-1, MTHFR, TUBB1, CARD14, PKP2, ATP6V1B2, EPS8L3, B2M, MYEF2, ATP2A2, PSEN1, LOXHD1, FOXP1, MLH1, DPH2, SKIC3, MERTK, ATP6V1B1, ASIP, ABL1, HLA-B, ABCD1, VAC14, SOS1, SLC25A24, EYA1, TNFRSF1B, EGFR, MT-CO1, C11orf65, ATP2B2, BNC1, PDE6A, NFKB1, KRT32, KIF1A, CFH, ERCC1, MT-CYB, TFAP2A, ASXL1, TMPRSS3, POLG, SLC17A8, FGF17, EDAR, GJB6, KRT5, SLC26A4, LRP5, CLN3, SOX3, HTRA1, USB1, TTR, SLC52A3, CBL, PSAP, HTT, ZFYVE26, SMARCA2, CDH1, FOXP4, IL1A, IL1RN, KRT19, PPT1, ITGA3, DCT, COL9A1, GNPTAB, CEP78, DUSP6, BBIP1, CLCN7, NPHP1, SLC29A3, ALOX12B, CERS3, LYST, AHSG, NAGLU, TMIE, SUFU, NF1, TSHR, CHM, ANKRD11, KRT85, LMX1A, TBK1, GJA1, PQBP1, HSD17B4, TRAF6, TBCEL-TECTA, LRP2, PDZD7, GTF2H5, ERBB2, EGR2, FTL, AXIN2, NBN, MEN1, EDARADD, PRKAR1A, NTRK1, CDKN1C, CSTB, CASP8, SMARCE1, ENG, FLNC, PROK2, ANAPC15, COL7A1, MSX2, BSCL2, DACT1, KRT33A, ASL, HPS6, CHEK2, RASA2, KCTD1, CDKL5, SMARCA4, LRRC56, ADAM17, NIPBL, MSRB3, ATM, MCM2, CDKN2B, CTSD, OCRL, IFIH1, PKHD1, GUSB, ALMS1, LAMA3, FUS, MYH14, TOMT, FAS, FBN1, GDF6, POLR3A, SETD2, GATA2, HR, S1PR2, OTX2, FOXQ1, ATP6V0A4, APOE, IRX5, DICER1, DSP, KRT74, TECTA, FAT4, SOX4, ATL1, SKIC2, CDKN1A, TXNL4A, DPH1, MAF, NPM1, POU4F3, DSC3, WHRN, CNGB3, TBL1X, HGSNAT, ERCC3, PRPF31, VCP, LARS2, RIN2, KRT71, TYR, NDUFAF2, PPP2R3C, KDF1, GJB2, TLR4, RAD51, PORCN, MAGEL2, MAPT, MAP2K2, ERCC2, PRNP, CST6, IVL, VHL, MAP1B, GNRHR, AP1B1, HOXC13, LAMC2, F5, GJB4, SPG7, CTNNB1, KITLG, WNT10A, SNCA, LHFPL5, PDGFRA, TMEM132E, DIABLO, LRRK2, HDAC4, ACOX1, SMCHD1, FGFR1, DSG4, ERCC8, BSND, PAX2, HPS1, CFAP418, PHYH, WT1, MYO1C, MBTPS2, POLR1C

Column: DataSheet1.docx-3-DisGeNET
Caption: Click here for additional data file
Genes (249): ZMPSTE24, ZNF462, TGM1, EBF1, KDSR, NHP2, C1R, ZHX3, GSE1, BCL2, SRRM1, SLITRK1, KLF8, WARS2, LIPH, RBPJ, TINF2, HFE, KRT6B, PAX3, TWIST1, RORA, EDAR, PORCN, NXN, DOCK6, RECQL4, ERCC2, EOGT, MAPT, HLCS, LPAR6, NOTCH1, IRAK1, USB1, CTC1, NOP10, FADS2, LGR4, DPY30, GNA11, IL2RG, KRT74, PNPLA6, ATR, DCAF17, EXOSC2, COL18A1, HTRA1, DKC1, ZBTB38, CASR, ERCC4, PEX14, CLDN1, SPAG17, ITGB6, RAG1, DKK2, TP63, SPP1, ADA, MGP, LSS, C2orf42, SLC30A2, PRKACA, AUTS2, GJA1, PLEC, EBP, ALMS1, BBX, COL3A1, HLA-DRA, VSIG4, MBTPS2, BTK, ABCA12, BTD, IL7R, RBM28, ACVR1, BRD4, SNRPE, EIF3E, DUSP22, MTX2, SUPV3L1, HR, DCLRE1C, PRDM6, XDH, RAG2, TTC27, CRH, OPHN1, UROD, ALX4, VDR, SMARCA2, NSF, WNT10A, RPL21, IRF4, DLL4, ERCC5, KRT83, PEX7, GJB2, DDB2, STAT4, RTEL1, SOX18, UROS, STUB1, CASZ1, KRAS, EDARADD, HAUS7, SPPL2C, LIG4, TBX15, SRD5A2, AR, JUP, WNT5A, RUNX3, TCF4, RSPO2, PKP1, KRT86, ABCD1, GJB6, NRAS, VGLL4, CD28, ARHGAP31, PDGFA, THADA, LRMDA, DSP, BCS1L, DVL1, ALOX12B, HRAS, SASH1, XPC, KRT81, FAR2, PIK3R1, GJB3, PARP1, ZC3H11A, TMEM74, KRT6A, CERS3, ABCC2, ARHGEF9, FAF1, TNFRSF1B, EDNRA, HLA-DRB1, TNFRSF10A, SLC39A4, EXOC2, WNT6, HLA-DQA1, TRMT11, SLC29A3, WRAP53, CHD7, RIN2, KRT85, ZFP36, LAMA3, APCDD1, PLEKHM1, ZDHHC13, ANTXR1, EPS8L3, TCF12, RUNX1, IQGAP1, FOXN1, IKBKG, ROR2, SETBP1, BMP2, FOXP3, TWIST2, LAMB3, FZD2, PNPLA1, KLF15, KRT17, C1QA, FGF5, FAM53B, MSN, DVL3, TARDBP, LAMC2, PRKD1, NECTIN1, ZBED6, SLC14A2, COL7A1, PTPN22, PERP, LMNA, HDAC9, UBR1, DSG4, FAM111B, AIRE, IL2RA, MCCC2, FGFR1, HLA-DQB1, FTL, ODC1, SSPN, MKLN1, PARN, BTNL2, TRPS1, MRPS22, GJB4, MTHFR, ST3GAL4, TSPEAR, TERT, ERCC3, AHSG, CIROZ, CTLA4, NUDT15, OFD1, TRPV3, ABHD5, MMP1, NIPAL4, ALOXE3, BRAF, XPA, MEMO1, PRKAR1A, KRT16
